Paper: PMC5684758
Gene lists read by software from the paper's tables and supplementary files (Rummagene). Names were converted to human gene symbols, whatever the organism studied; row order is not kept.

Column: 12711_2017_360_MOESM6_ESM.xls-Sheet2-Gene_Symbol
Caption: level of autozygosity, we identified 107 genes (Table 1). Table S2 (see Additional file **6**)  Additional file 6: Table S2. List of 107 potential candidate genes under directional selection in the Valle del Belice sheep breed
Genes (106): MAP4K4 SCARF1 VWA3B NPAS2 LONRF2 RPA1 SERPINF2 AFF3 GPAT2 SKOR2 MRPL30 TOMM5 TSGA10 ANAPC1 CREG2 CLTA STARD7 GNE ACTR1B FAM178B PROM2 NPHP1 RILP EXOSC3 ACOXL OVCA2 DPH1 MERTK MGAT4A TRMT10B CTIF TLCD2 REV1 MELK CNGA3 NMS ZBTB5 INPP4A RFX8 RPL31 FBXL14 ANKRD39 ADRA2B WDR81 ZNF514 MALL SMG6 SLC43A2 ARID5A LYG2 ASTL KCNIP3 DUSP2 BUB1 LIPG PITPNA MRPS5 SMYD4 TBC1D8 POLR1E SMAD2 POT1 DYM RNF149 SERPINF1 CIAO1 SNRNP200 UNC50 GRHPR CNOT11 SEMA4C DCAF10 LYG1 HIC1 PRPF8 TMEM127 FRMPD1 HDHD2 LMAN2L RTN4RL1 ITPRIPL1 MITD1 FAHD2A NEURL3 TMEM131 EIF5B CRACDL ZCCHC7 TXNDC9 ZBTB7C CNNM4 CNNM3 KATNAL2 FBXO10 PCDH17 IER3IP1 PDCL3 PAX5 FER1L5 ANKRD23 RNF38 BCL2L11 ZNF2 KANSL3 CHST10 SMAD7
